Paper: PMC8458719
Source: Rummagene, which extracts columns of genes from supplementary tables. Genes are given as human symbols even where the study used another organism, and not in the table's order.

Column: PED4-5-211.nxml--Symbol
Caption: variants related to seven genes, were discovered by WES of the 10 cases (Table **2**)  Rare variants identified by whole‐exome sequencing and possible effects in patients with FBCAsTRAPPC12NRP2NPNTSH3RF2RHPN1TENM4ARMCX4
Genes (7): ARMCX4, NPNT, NRP2, RHPN1, SH3RF2, TENM4, TRAPPC12
